Paper: PMC5345956 (part 3 of 4)
Source: Rummagene, which extracts columns of genes from supplementary tables. Genes are given as human symbols even where the study used another organism, and not in the table's order.

Column: mmc3.xlsx-All_quantified_proteins-Unnamed_2
Caption: Supplementary material
Genes (2414): AACS, AAK1, AAMDC, AARS1, AARS2, AASDHPPT, ABCB7, ABCC1, ABCC4, ABCE1, ABCF1, ABCF2, ABCF3, ABHD10, ABHD14B, ABHD3, ABHD5, ABR, ACAA1, ACAA2, ACACA, ACAD8, ACAD9, ACADS, ACADSB, ACADVL, ACAP1, ACAP2, ACAT1, ACAT2, ACBD3, ACLY, ACO2, ACOT13, ACOT7, ACOX3, ACP1, ACP2, ACSF2, ACSL1, ACSL3, ACSL4, ACSL5, ACSS1, ACSS2, ACTBL2, ACTG1, ACTN1, ACTN4, ACTR1A, ACTR1B, ACTR2, ACTR3, ACYP1, ADA, ADAM10, ADAR, ADD1, ADD3, ADGRG1, ADH5, ADK, ADPRS, ADRM1, AFG2A, AFG3L2, AGA, AGAP2, AGAP3, AGFG1, AGL, AGO2, AGO3, AGPS, AGRN, AHCY, AHCYL2, AHNAK, AHR, AHSA1, AIFM1, AIMP1, AIMP2, AIP, AK2, AK3, AK4, AKAP8, AKAP8L, AKR1A1, AKR1B1, AKR7A2, ALCAM, ALDH16A1, ALDH18A1, ALDH4A1, ALDH9A1, ALDOA, ALDOC, ALG5, ALYREF, AMPD2, AMZ2, ANK3, ANKRD13A, ANKRD27, ANKRD28, ANKRD44, ANO6, ANP32A, ANP32B, ANP32E, ANTXR2, ANXA1, ANXA11, ANXA4, ANXA5, ANXA6, ANXA7, AP1B1, AP1G1, AP1G2, AP1S1, AP2A1, AP2A2, AP2B1, AP2M1, AP2S1, AP3B1, AP3D1, AP3S1, APAF1, APC, APEH, APEX1, API5, APIP, APLP2, APOL2, APOO, APPL1, APRT, AQR, ARAP1, ARCN1, ARF4, ARF6, ARFGAP2, ARFGAP3, ARFGEF1, ARFIP1, ARG2, ARGLU1, ARHGAP17, ARHGAP25, ARHGAP30, ARHGAP4, ARHGAP45, ARHGAP5, ARHGDIA, ARHGDIB, ARHGEF1, ARHGEF12, ARHGEF2, ARHGEF6, ARHGEF7, ARL3, ARL6IP4, ARL6IP5, ARL8A, ARMC8, ARPC1B, ARPC2, ARPC3, ARPC5, ASAH1, ASCC2, ASCC3, ASH2L, ASMTL, ASNS, ASPSCR1, ATAD3A, ATG3, ATG4D, ATIC, ATL2, ATL3, ATM, ATP1A1, ATP1A3, ATP1B3, ATP2A2, ATP2A3, ATP2B1, ATP2B4, ATP2C1, ATP5F1A, ATP5F1B, ATP5F1C, ATP5F1D, ATP5IF1, ATP5ME, ATP5MG, ATP5MK, ATP5PB, ATP5PD, ATP5PO, ATP6AP1, ATP6AP2, ATP6V0C, ATP6V0D1, ATP6V1A, ATP6V1C1, ATP6V1D, ATP6V1E1, ATP6V1G1, ATP7A, ATXN2, ATXN2L, AUH, AUP1, AZGP1, B2M, B3GAT3, BABAM1, BAG2, BAX, BCAP29, BCAP31, BCAT1, BCAT2, BCCIP, BCKDK, BCL2L14, BCLAF1, BDH1, BICD2, BIRC6, BKGD, BLTP2, BLVRA, BLVRB, BPIFA1, BPIFB1, BPNT1, BPNT2, BRAT1, BRCC3, BRI3BP, BRIX1, BSG, BST2, BTAF1, BTF3, BTG3, BUB3, C11orf68, C1QBP, C2CD5, C3, C8B, CA2, CAB39, CACYBP, CAD, CADM1, CALCOCO1, CALR, CALU, CAND1, CANX, CAP1, CAPN1, CAPN2, CAPN7, CAPNS1, CAPRIN1, CAPZA1, CAPZA2, CAPZB, CARM1, CARS1, CASK, CASP1, CASP3, CASP6, CAST, CAT, CBFB, CBL, CBLB, CBR1, CBR3, CBX3, CC2D1A, CCAR1, CCAR2, CCDC124, CCDC134, CCDC22, CCDC25, CCDC50, CCDC51, CCDC6, CCDC88A, CCDC88B, CCDC93, CCNT1, CCP110, CCR7, CCS, CCT2, CCT3, CCT4, CCT5, CCT6A, CCT6B, CCT7, CCT8, CD151, CD2, CD2AP, CD320, CD47, CD53, CD63, CD70, CD74, CD81, CD82, CD86, CD93, CD99, CDC37, CDC42, CDC5L, CDIPT, CDK1, CDK5, CDK5RAP3, CDK6, CDK9, CDKN2AIP, CDS2, CDSN, CDV3, CEACAM1, CEMIP2, CENPE, CEP170, CEP290, CEP97, CFL1, CHD4, CHID1, CHM, CHMP1B, CHMP2A, CHMP2B, CHMP4B, CHMP5, CHORDC1, CHUK, CIAO1, CIAPIN1, CIC, CISD1, CISD2, CKAP5, CLASP1, CLASP2, CLEC16A, CLIC1, CLINT1, CLIP1, CLPP, CLPTM1, CLTA, CLTB, CLTC, CLU, CLYBL, CMC1, CMPK1, CMTM6, CMTR1, CNDP2, CNN2, CNNM3, CNOT1, CNOT10, CNOT3, CNPY2, CNPY3, COA3, COASY, COG2, COG4, COG5, COG6, COG7, COG8, COLGALT1, COPA, COPB1, COPB2, COPE, COPG1, COPG2, COPS5, COPS6, COPZ1, COQ3, COQ5, COQ7, COQ9, CORO1A, CORO7, COTL1, COX15, COX20, COX4I1, COXFA4, CP, CPD, CPNE1, CPOX, CPPED1, CPSF1, CPSF2, CPSF3, CPSF6, CPT1A, CPT2, CRACR2A, CRIP1, CRKL, CROCC, CRYZ, CS, CSDE1, CSE1L, CSNK2A1, CSNK2A2, CSNK2B, CSRP1, CSTB, CSTF2, CSTF3, CTDP1, CTH, CTNNA1, CTNNBL1, CTPS1, CTSA, CTSB, CTSC, CTSD, CTSS, CTSZ, CUL1, CUL2, CUL3, CUL4A, CUL4B, CUL5, CUTC, CWF19L1, CXCR4, CYB5B, CYB5R1, CYB5R3, CYBC1, CYC1, CYCS, CYFIP2, CYLD, CYRIB, DAAM1, DAD1, DAP3, DARS2, DBI, DBR1, DBT, DCAF7, DCK, DCP1B, DCPS, DCTD, DCTPP1, DCUN1D1, DCXR, DDAH2, DDB1, DDHD1, DDHD2, DDOST, DDRGK1, DDX1, DDX17, DDX18, DDX23, DDX24, DDX3X, DDX3Y, DDX41, DDX42, DDX46, DDX5, DDX59, DDX6, DDX60, DECR1, DEF6, DEGS1, DENND1C, DENND3, DENND4A, DENND4C, DERA, DFFA, DGLUCY, DHCR7, DHODH, DHRS4, DHRS7, DHTKD1, DHX15, DHX16, DHX29, DHX30, DHX36, DHX38, DHX40, DHX9, DIABLO, DIAPH1, DIAPH2, DIMT1, DIP2B, DIS3, DLAT, DLD, DLG1, DLGAP4, DLST, DMXL1, DNAJB1, DNAJB11, DNAJC1, DNAJC10, DNAJC13, DNAJC19, DNAJC2, DNAJC5, DNAJC6, DNAJC7, DNAJC8, DNAJC9, DNASE2, DNM1L, DNM2, DNMT1, DNTTIP1, DOCK11, DOCK2, DOCK5, DOCK8, DPM1, DPP3, DPP7, DPP9, DPYSL2, DRG2, DSG4, DST, DSTN, DTX3L, DUT, DYNC1H1, DYNC1I2, DYNC1LI1, EBP, ECH1, ECHDC1, ECHS1, ECI2, EDC3, EDF1, EEA1, EEF1B2, EEF1D, EEF1E1, EEF1G, EEF2, EEFSEC, EFHD2, EFR3A, EFTUD2, EHD1, EHD3, EHD4, EIF2A, EIF2AK2, EIF2AK4, EIF2B1, EIF2B2, EIF2B4, EIF2B5, EIF2S1, EIF2S2, EIF3A, EIF3B, EIF3D, EIF3G, EIF3H, EIF3I, EIF3J, EIF3M, EIF4A1, EIF4A2, EIF4B, EIF4E, EIF4G1, EIF4G2, EIF4H, EIF5B, EIF6, ELAC2, ELAVL1, ELF1, ELMO1, ELMOD2, ELOB, ELOC, ELP1, ELP2, EMC1, EMC2, EMD, EML2, EML3, EML4, ENO1, ENOPH1, ENPP4, EP300, EPB41, EPN1, EPRS1, EPS15, EPS15L1, ERAP1, ERCC4, ERGIC1, ERH, ERMP1, ERO1A, ERP29, ERP44, ESD, ESYT1, ESYT2, ETF1, ETFA, ETFB, ETFDH, ETNK1, EVI2B, EWSR1, EXOC1, EXOC2, EXOC3, EXOC4, EXOSC10, EXOSC2, EXOSC6, EZR, FABP5, FAF1, FAM114A2, FAM120A, FAM120B, FAM162A, FAM3C, FAM50A, FAM91A1, FARSA, FARSB, FAS, FASN, FASTKD1, FASTKD4, FAU, FBL, FBXL18, FBXL8, FBXO6, FCHO2, FCHSD1, FCSK, FDPS, FDX1, FDXR, FECH, FEN1, FERMT3, FGD3, FH, FHIP2A, FHL3, FHOD1, FIS1, FKBP11, FKBP15, FKBP1A, FKBP2, FKBP3, FKBP4, FKBP5, FLII, FLNA, FLNB, FLNC, FLRT3, FLT3LG, FMNL1, FN3KRP, FNBP1, FNDC3A, FOCAD, FOXK1, FRYL, FTH1, FTL, FUBP1, FUBP3, FUNDC2, FUS, FUT8, FXN, FXR1, G3BP1, G3BP2, G6PD, GAA, GABARAP, GABARAPL2, GAK, GALC, GALE, GALK1, GALM, GALNT1, GALNT2, GALNT3, GALNT7, GAMT, GAN, GANAB, GAPDH, GAPVD1, GAREM1, GART, GATD3, GBA1, GBE1, GBF1, GBP1, GBP2, GBP5, GCC1, GCFC2, GCLC, GCLM, GCN1, GDI1, GDI2, GEMIN4, GEMIN5, GET3, GFM1, GFM2, GFPT1, GFUS, GGA1, GGA2, GGH, GHDC, GIGYF2, GIT1, GIT2, GLB1, GLG1, GLO1, GLOD4, GLRX3, GLS, GM2A, GMDS, GMFB, GMFG, GMIP, GMPPB, GMPR2, GMPS, GNA13, GNAI2, GNAQ, GNB1, GNG2, GNG5, GNL1, GNPAT, GNPDA1, GNPDA2, GNPTAB, GNS, GOLGA2, GOLGA3, GOLGA5, GOLGB1, GOLM1, GOLPH3, GOLT1B, GOT1, GOT2, GPD2, GPI, GPR108, GPR15, GPX1, GPX4, GRAMD1B, GRB2, GRHPR, GRK2, GRN, GRPEL1, GSN, GSR, GSTK1, GSTO1, GSTP1, GTF2B, GTF2E1, GTF2E2, GTF2F2, GTF2I, GTF3C3, GTF3C4, GTPBP1, GTPBP4, GUK1, GUSB, GYG1, GYS1, GZMA, GZMB, H1-10, H1-2, H1-3, H1-4, H1-5, H2AC21, H2AC6, H2AX, H2BC1, H3-7, H4C1, H6PD, HACD3, HACL2, HADH, HADHA, HADHB, HAGH, HBS1L, HCCS, HCFC1, HCLS1, HDAC1, HDAC2, HDAC6, HDGF, HDGFL2, HDHD2, HDHD5, HDLBP, HEATR5B, HERC4, HEXA, HEXB, HGS, HIBADH, HIBCH, HIF1AN, HIGD1A, HINT1, HINT2, HIP1, HIP1R, HK1, HK2, HLA-A, HLA-B, HLA-C, HLA-DMB, HLA-DPA1, HLA-DPB1, HLA-DQA1, HLA-DQB1, HLA-DRA, HLA-DRB1, HLA-DRB3, HLA-E, HLA-F, HM13, HMBS, HMGA1, HMGB2, HMGCL, HMOX2, HNRNPA0, HNRNPA2B1, HNRNPA3, HNRNPAB, HNRNPD, HNRNPF, HNRNPH1, HNRNPH2, HNRNPH3, HNRNPK, HNRNPL, HNRNPLL, HNRNPM, HNRNPR, HNRNPU, HNRNPUL1, HOOK3, HOXB9, HP1BP3, HPF1, HPRT1, HSD17B10, HSD17B11, HSD17B4, HSD17B8, HSP90AA1, HSP90B1, HSPA4, HSPA4L, HSPA5, HSPA6, HSPA8, HSPA9, HSPBP1, HSPD1, HSPE1, HSPH1, HTATIP2, HTATSF1, HTRA2, HTT, HUWE1, HYOU1, IARS1, IARS2, IBA57, ICAM1, ICAM3, IDE, IDH2, IDH3A, IDH3B, IDH3G, IDUA, IER3IP1, IFI16, IFI30, IGBP1, IGF2R, IGSF8, IKBKB, IL15RA, IL1RAP, IL2RA, IL2RB, IL2RG, IL4I1, IL7R, ILF2, ILF3, IMMT, IMPA1, IMPDH2, INPP4A, INPP5D, INPPL1, INTS7, IPO11, IPO4, IPO5, IPO7, IPO9, IQGAP1, IQGAP2, IRAG2, IRF2BP2, IRGQ, ISG15, ISG20, ISOC2, IST1, ITCH, ITFG1, ITGA2, ITGA4, ITGAL, ITGAV, ITGB1, ITGB3, ITGB5, ITGB6, ITGB7, ITIH2, ITM2A, ITM2B, ITPA, ITPR1, ITPR2, ITPR3, ITPRIP, ITSN2, IVD, JAGN1, JAK1, JAK3, JMY, KARS1, KAT2A, KAT2B, KATNA1, KATNAL2, KATNB1, KCNAB2, KDM1A, KDM3B, KDSR, KHDRBS1, KHSRP, KIAA0319L, KIDINS220, KIF1B, KIF2A, KIF3A, KIF4A, KIF5B, KLC1, KPNB1, KTN1, LACTB2, LAGE3, LAIR1, LAMP1, LAMP2, LAMTOR1, LAMTOR2, LANCL1, LAP3, LARP1, LARP7, LARS2, LASP1, LBR, LCP1, LCP2, LDHA, LDHB, LDLR, LETM1, LGALS1, LGALS3, LGALS3BP, LIG1, LIG4, LIMA1, LIMD2, LIMK1, LLGL1, LMAN1, LMAN2, LMAN2L, LMCD1, LMNA, LMNB1, LMO7, LNPEP, LONP1, LPIN1, LPP, LPXN, LRBA, LRCH1, LRP10, LRPAP1, LRPPRC, LRRC40, LRRC47, LRRC59, LRRC8C, LRRFIP1, LSG1, LSM14A, LSM3, LSM4, LSM6, LSS, LTA4H, LTN1, LUC7L2, LUC7L3, LYAR, LYPLA1, LYPLA2, LYPLAL1, LYRM4, LYRM7, LZTFL1, M6PR, MACC1, MACF1, MAD1L1, MAGED2, MAGT1, MAN1A1, MAN1B1, MAN2A1, MAN2B1, MANBA, MANF, MAP1A, MAP1S, MAP2K1, MAP2K2, MAP2K3, MAP3K4, MAP4, MAP4K1, MAP4K5, MAPK1, MAPK11, MAPK14, MAPK8IP3, MAPRE1, MAT2A, MAT2B, MATR3, MAVS, MB21D2, MBIP, MBLAC2, MBNL1, MCCC1, MCCC2, MCM2, MCM3, MCM4, MCM5, MCM6, MCM7, MCMBP, MDFIC, MDH1, MDH2, ME2, MECR, MELTF, MESD, METAP2, METTL3, MIA2, MIA3, MICAL1, MIF, MIMS1, MIOS, MIPEP, MIX23, MLEC, MLH1, MMAA, MMS19, MMUT, MOGS, MON2, MOV10, MPC2, MPST, MRE11, MRI1, MRPL1, MRPL13, MRPL14, MRPL19, MRPL39, MRPL4, MRPS16, MRPS18B, MRPS2, MRPS21, MRPS22, MRPS28, MRPS31, MRPS34, MRPS35, MRPS6, MRPS7, MRPS9, MSH2, MSH3, MSH6, MSMO1, MSN, MT-ATP6, MT-ATP8, MT-CO2, MTAP, MTCH2, MTDH, MTFP1, MTHFD1, MTHFD1L, MTHFD2, MTIF2, MTM1, MTMR1, MTMR12, MTMR6, MTOR, MTPN, MTR, MTREX, MVD, MVP, MX1, MYADM, MYBBP1A, MYCBP2, MYDGF, MYG1, MYH14, MYH9, MYL6, MYO18A, MYO1C, MYO1F, MYO1G, MYO5A, MYO6, MYO9B, MYOF, NAA15, NAA16, NAA25, NAA50, NACA, NACC1, NADSYN1, NAE1, NAGK, NAGLU, NANS, NAPA, NAPG, NARS1, NASP, NAT10, NAXD, NAXE, NBAS, NCAPD2, NCAPG, NCAPH, NCBP1, NCEH1, NCKAP1L, NCOA2, NCOR1, NCOR2, NCSTN, NDFIP1, NDFIP2, NDRG1, NDUFAB1, NDUFS1, NDUFS3, NECAP2, NEDD4, NEK7, NEK9, NELFA, NELFB, NF1, NFKB1, NFKB2, NHERF1, NHLRC2, NIBAN1, NIBAN2, NIPSNAP1, NIPSNAP2, NIPSNAP3A, NIT1, NIT2, NKRF, NLN, NLRX1, NME1, NME3, NME7, NMI, NMRAL1, NMT1, NNT, NONO, NOP56, NOSIP, NOTCH1, NOTCH2, NPC1, NPC2, NPEPPS, NPLOC4, NPM1, NR3C1, NRBP1, NRDC, NRROS, NSDHL, NSF, NSFL1C, NSUN2, NUBP1, NUCB2, NUCLEOLIN, NUDC, NUDCD1, NUDCD2, NUDT2, NUDT5, NUMA1, NUMB, NUP107, NUP133, NUP155, NUP160, NUP188, NUP205, NUP210, NUP214, NUP58, NUP62, NUP88, NUP93, NUTF2, OARD1, OAS2, OCIAD1, OGA, OGDH, OGFR, OGT, OPA1, OPA3, OPTN, OSBP, OSBP2, OSBPL11, OSBPL3, OSBPL8, OSBPL9, OSGEP, OSTF1, OTUB1, OTUD6B, OXCT1, OXR1, OXSR1, P2RY8, P3H1, P4HA1, P4HB, PA2G4, PAAF1, PABPC4, PACS1, PACSIN2, PAFAH1B2, PAFAH1B3, PAICS, PAK2, PALLD, PANK4, PAPOLA, PAPSS1, PARK7, PARN, PARP1, PARP14, PARP4, PARP9, PBDC1, PBXIP1, PC, PCBP1, PCBP2, PCCA, PCID2, PCIF1, PCK2, PCMT1, PCMTD1, PCMTD2, PCNA, PCNP, PCYT1A, PDAP1, PDCD10, PDCD6, PDCD6IP, PDCL3, PDE12, PDHA1, PDHB, PDIA3, PDIA4, PDIA6, PDLIM1, PDLIM5, PDPR, PDS5A, PDS5B, PDXDC1, PDXK, PDXP, PDZD8, PEBP1, PEF1, PEX11B, PEX16, PFAS, PFDN1, PFDN2, PFDN5, PFKL, PFKM, PFKP, PFN1, PGAM1, PGAM5, PGD, PGGT1B, PGK1, PGLS, PGM1, PGM2, PGM2L1, PGM3, PGP, PGRMC2, PHB1, PHB2, PHGDH, PHKA2, PHKB, PHPT1, PI4KA, PICALM, PIGK, PIGS, PIGT, PIK3C3, PIK3CA, PIK3CD, PIK3CG, PIK3R1, PIK3R2, PIK3R4, PIN1, PIN4, PITPNA, PITPNB, PITPNM1, PITRM1, PKM, PKN1, PLAA, PLBD2, PLCB2, PLCG1, PLCG2, PLCL2, PLD3, PLEC, PLEKHA5, PLEKHO2, PLIN3, PLOD1, PLOD3, PLPBP, PLXNB2, PLXNC1, PML, PMM2, PMVK, PNP, PNPLA6, PNPT1, PODXL, POF1B, POGLUT3, POLD1, POLD3, POLDIP2, POLR1A, POLR1C, POLR2A, POLR2B, POLR2C, POLR2H, POLR3A, PON2, POR, PPA1, PPA2, PPCS, PPFIA1, PPIA, PPIB, PPID, PPIF, PPIH, PPIL1, PPIP5K2, PPM1A, PPM1G, PPP1CA, PPP1CB, PPP1R12A, PPP1R18, PPP1R21, PPP2R1A, PPP2R5D, PPP3CA, PPP4R3A, PPP6C, PPP6R1, PPP6R3, PPT1, PRDX1, PRDX2, PRDX3, PRDX4, PRDX5, PRDX6, PREP, PREX1, PRKAA1, PRKAG1, PRKCA, PRKCB, PRKCD, PRKCSH, PRKD2, PRKDC, PRMT1, PRMT3, PRMT5, PROSER3, PRPF3, PRPF39, PRPF40A, PRPF6, PRPF8, PRPS1, PRPS2, PRPSAP1, PRPSAP2, PRRC2A, PRRC2C, PSAP, PSAT1, PSD4, PSMA1, PSMA2, PSMA3, PSMA4, PSMA5, PSMA6, PSMA7, PSMB1, PSMB10, PSMB2, PSMB3, PSMB4, PSMB6, PSMB8, PSMB9, PSMC2, PSMC5, PSMC6, PSMD1, PSMD10, PSMD11, PSMD13, PSMD14, PSMD2, PSMD3, PSMD6, PSMD7, PSMD8, PSMD9, PSME1, PSME2, PSME3IP1, PSME4, PSMG1, PSMG2, PSPC1, PTBP1, PTCD3, PTDSS1, PTER, PTGES2, PTGES3, PTGR3, PTMA, PTMS, PTP4A2, PTPA, PTPN11, PTPN23, PTPN7, PTPRA, PTPRC, PTPRJ, PTPRK, PTRHD1, PUM1, PURA, PURB, PUS1, PUS7, PWP1, PYCR1, PYCR2, PYGB, QKI, QPCTL, QRICH1, QSOX1, QSOX2, QTRT1, RAB10, RAB14, RAB18, RAB1A, RAB21, RAB2A, RAB3GAP1, RAB3GAP2, RAB7A, RAB8A, RABEP1, RABGAP1, RABGAP1L, RABGGTA, RABGGTB, RAC1, RAC2, RACK1, RAD50, RAE1, RALB, RALBP1, RALY, RAN, RANBP1, RANBP2, RANBP3, RANBP6, RANBP9, RANGAP1, RAP1B, RAP1GDS1, RAP2C, RARS1, RASA2, RASAL3, RAVER1, RB1, RBL2, RBM12, RBM14, RBM25, RBM26, RBM27, RBM28, RBM33, RBM39, RBX1, RCC2, RCN1, RCSD1, RDH10, RDH11, RDH13, RDH14, RDX, RECQL, REEP3, REEP5, RELA, RELB, REPS1, RER1, RFC4, RFTN1, RGS10, RHOC, RHOG, RHOT2, RIC8A, RICTOR, RIDA, RIGI, RINT1, RMDN1, RNASEH2A, RNASEH2B, RNASEH2C, RNASET2, RNF123, RNF149, RNF20, RNF213, RNF40, RNGTT, RNH1, RNPEP, RO60, ROCK1, ROCK2, RP2, RPA1, RPA2, RPAP3, RPL10A, RPL11, RPL12, RPL13, RPL13A, RPL14, RPL15, RPL17, RPL18, RPL18A, RPL19, RPL21, RPL22, RPL23, RPL23A, RPL24, RPL27, RPL27A, RPL28, RPL29, RPL3, RPL30, RPL31, RPL32, RPL34, RPL35, RPL35A, RPL36, RPL36AL, RPL37A, RPL38, RPL4, RPL5, RPL6, RPL7, RPL7A, RPL8, RPL9, RPLP1, RPLP2, RPN1, RPN2, RPRD1B, RPS11, RPS12, RPS13, RPS14, RPS15, RPS15A, RPS16, RPS18, RPS19, RPS2, RPS20, RPS21, RPS23, RPS24, RPS25, RPS27, RPS27L, RPS28, RPS29, RPS3, RPS3A, RPS5, RPS6, RPS6KA1, RPS6KA3, RPS6KA4, RPS6KA5, RPS7, RPS8, RPS9, RRBP1, RRM1, RRP12, RSL1D1, RSU1, RTCA, RTCB, RTF1, RTF2, RTN1, RTN3, RTN4, RTRAF, RUFY1, RUVBL1, RUVBL2, S100A10, S100A11, S100A4, S100A6, S1PR4, SACM1L, SAE1, SAMD9, SAMD9L, SAMHD1, SAP18, SAR1A, SARNP, SART1, SART3, SBDS, SBF1, SBNO1, SCAF4, SCAMP2, SCAMP3, SCARB1, SCARB2, SCFD1, SCO1, SCP2, SCPEP1, SCRN2, SCYL1, SCYL2, SDAD1, SDCBP, SDF2L1, SDHA, SDHB, SEC13, SEC16A, SEC22B, SEC23A, SEC23B, SEC23IP, SEC24A, SEC24B, SEC24C, SEC24D, SEC31A, SEC61B, SEC61G, SEC63, SEH1L, SEL1L, SELENBP1, SELPLG, SEMA4D, SENP1, SEPHS1, SERBP1, SERPINB1, SERPINB3, SERPINB6, SERPINB8, SERPINB9, SET, SETD3, SF1, SF3A1, SF3A3, SF3B1, SF3B2, SF3B3, SF3B6, SFN, SFPQ, SFXN1, SFXN3, SGF29, SGTA, SH2D1A, SH3BGRL, SH3BGRL3, SH3BP1, SH3GLB1, SH3KBP1, SHC1, SHFL, SHMT2, SHOC2, SIK3, SIN3A, SIRT5, SKIC2, SKIC3, SKIC8, SLC12A2, SLC12A4, SLC16A1, SLC1A4, SLC1A5, SLC25A1, SLC25A11, SLC25A12, SLC25A20, SLC25A22, SLC25A3, SLC25A32, SLC25A4, SLC25A5, SLC25A6, SLC27A2, SLC2A1, SLC35F6, SLC39A14, SLC3A2, SLC4A1AP, SLC4A2, SLC4A7, SLC67A1, SLC75A1, SLC7A5, SLFN11, SLFN5, SLIRP, SLK, SMAD4, SMARCA4, SMARCA5, SMARCC2, SMC1A, SMC1B, SMC2, SMC3, SMC4, SMCHD1, SMG8, SMNDC1, SMPD1, SMPD4, SMS, SND1, SNRNP200, SNRNP70, SNRPA, SNRPA1, SNRPC, SNRPD1, SNRPD2, SNRPD3, SNRPE, SNRPF, SNRPG, SNU13, SNX1, SNX18, SNX2, SNX3, SNX6, SOD1, SOD2, SORD, SORL1, SOS1, SOS2, SPAG9, SPATA20, SPCS2, SPCS3, SPN, SPNS1, SQOR, SRA1, SRF, SRGAP2, SRI, SRM, SRP14, SRP68, SRP72, SRP9, SRPRA, SRPRB, SRRM1, SRRM2, SRRT, SRSF1, SRSF2, SRSF3, SRSF4, SRSF5, SRSF6, SRSF7, SSB, SSBP1, SSBP2, SSR1, SSR3, SSR4, STAG2, STAM, STAM2, STAT1, STAT2, STAT3, STAT5A, STAT5B, STAT6, STIM1, STING1, STIP1, STK10, STK39, STMN1, STOML2, STRAP, STRN, STT3A, STT3B, STX11, STX12, STX3, STX4, STX7, STXBP1, STXBP2, STXBP3, SUB1, SUCLG1, SUGT1, SUMF2, SUMO2, SUPT16H, SUPT4H1, SUPT6H, SURF4, SYMPK, SYNCRIP, SYNE3, SYNGR2, SYNJ1, SYNJ2, SYPL1, SYVN1, TAB1, TAF15, TAGLN2, TALDO1, TAOK3, TAP1, TAP2, TAPBP, TARS1, TARS2, TATDN1, TBC1D15, TBC1D17, TBC1D2B, TBC1D5, TBC1D9B, TBCA, TBCB, TBCD, TBK1, TCAF1, TCAF2, TCEA1, TCERG1, TCP1, TECR, TEP1, TEX264, TFAM, TFG, TFIP11, TFRC, TGFBI, TGFBRAP1, TGM3, TGOLN2, THEM6, THEMIS, THOP1, THRAP3, THUMPD1, THYN1, TIGAR, TIMM13, TIMM44, TIMM50, TIMM8B, TIMP1, TIPRL, TJP2, TKFC, TKT, TLE3, TLN1, TMA7, TMED1, TMED10, TMED2, TMED5, TMED9, TMEM106B, TMEM109, TMEM14C, TMEM160, TMEM205, TMEM214, TMEM245, TMEM263, TMEM33, TMEM43, TMEM59, TMEM65, TMEM68, TMEM70, TMF1, TMOD3, TMPO, TMX1, TNFRSF8, TNIK, TNK2, TNPO1, TNPO3, TNRC6B, TNRC6C, TOLLIP, TOM1, TOMM22, TOMM70, TOP1, TOR1AIP1, TOR1AIP2, TOX2, TP53RK, TP63, TP73, TPI1, TPM3, TPM4, TPP1, TPP2, TPR, TPT1, TRA2B, TRABD, TRADD, TRAF5, TRAM1, TRAP1, TRAPPC10, TRAPPC11, TRAPPC12, TRAPPC3, TRAPPC6B, TRAPPC8, TRAPPC9, TRIM21, TRIM25, TRIM28, TRIM56, TRIO, TRIP11, TRMT1, TRMT10C, TRMT1L, TRNAU1AP, TRPV2, TRRAP, TSEN34, TSFM, TSLIG3A, TSLIG3B, TSN, TSNAX, TSPAN14, TSPO, TST, TTC1, TTC27, TTC28, TTC39C, TTLL12, TTN, TUBA4A, TUBGCP2, TUBGCP3, TUFM, TWF2, TXLNA, TXN, TXNDC12, TXNDC17, TXNDC5, TXNL1, TYK2, U2AF1, U2AF2, U2SURP, UBA1, UBA2, UBA6, UBA7, UBALD2, UBAP2, UBAP2L, UBE2I, UBE2K, UBE2L3, UBE2M, UBE2O, UBE2V2, UBE2Z, UBE3A, UBE3C, UBE4A, UBE4B, UBL5, UBLCP1, UBQLN1, UBR1, UBR2, UBR4, UBXN1, UBXN4, UBXN7, UCHL5, UCK1, UCK2, UCKL1, UFD1, UFL1, UGGT1, UGP2, UNC45A, UPF1, UPF2, UPRT, UQCR10, UQCRC1, UQCRC2, UROD, USO1, USP11, USP13, USP14, USP15, USP19, USP24, USP39, USP47, USP48, USP5, USP7, USP8, USP9X, UTP25, UTRN, UTS2, UVRAG, UVSSA, VAC14, VAMP2, VAMP7, VAPA, VAPB, VARS1, VARS2, VASP, VAV1, VAV2, VBP1, VCL, VCP, VCPIP1, VDAC1, VDAC2, VDAC3, VIM, VKORC1, VMA21, VPS11, VPS13A, VPS13C, VPS16, VPS18, VPS26A, VPS26B, VPS29, VPS33A, VPS33B, VPS35, VPS35L, VPS45, VPS51, VPS52, VPS8, VTA1, VWA5A, VWA8, WARS1, WAS, WASF2, WASHC4, WASHC5, WBP11, WBP2, WDHD1, WDR1, WDR26, WDR44, WDR48, WDR5, WDR62, WDR7, WDR70, WDR77, WDR82, WIPF1, WNK1, WRNIP1, WWP1, WWP2, XAB2, XPNPEP1, XPO1, XPO4, XPO5, XPO7, XPOT, XPR1, XRCC5, XRCC6, XRN1, XRN2, YARS1, YBX1, YEATS2, YIPF6, YKT6, YLPM1, YME1L1, YTHDF2, YTHDF3, YWHAB, YWHAE, YWHAG, YWHAH, YWHAQ, YWHAZ, ZAP70, ZC2HC1A, ZC3H4, ZC3HAV1, ZFR, ZFYVE1, ZMPSTE24, ZNF207, ZNF326, ZNF609, ZNF622, ZW10, ZYX, ZZEF1, ZZZ3

Column: mmc8.xlsx-Hoja1-Unnamed_2
Caption: Supplementary material
Genes (1154): AAK1, AATF, ABCB7, ABCD2, ABCD3, ABCF1, ABCF2, ABHD12, ABI1, ABI3, ABT1, ACAP1, ACAT1, ACP1, ACSL4, ACTG1, ACTL6A, ACTR3, ADD1, ADD3, AFG2A, AFG2B, AFG3L2, AGAP2, AGAP3, AGK, AGPAT5, AGTPBP1, AHNAK, AHR, AIFM1, AKAP13, AKAP17A, AKAP9, ANK3, ANXA6, AP1B1, AP2A1, AP2A2, AP2B1, AP2M1, AP2S1, AP3B1, AP3D1, AP3M1, AP3S1, ARGLU1, ARHGAP10, ARHGAP25, ARHGAP26, ARHGAP4, ARHGAP45, ARHGDIB, ARHGEF1, ARL1, ARL6IP4, ARL6IP5, ARPC1B, ARR3, ARRB2, ASF1A, ASF1B, ATAD3A, ATAD3B, ATP2A2, ATP2B4, ATP5F1A, ATP5F1B, ATP5F1C, ATP5MF, ATP5PD, ATP5PF, ATP5PO, ATXN2L, ATXN7, AUH, AURKA, B2M, B3GAT3, BAG2, BANF1, BBX, BCAP29, BCCIP, BCOR, BDH1, BHLHE40, BMS1, BRD9, BRK1, BST2, BTF3, BTF3L4, BUB3, BZW2, C12orf43, C12orf57, C19orf53, C1QBP, C1orf122, C1orf174, C1orf35, C2CD2L, C2CD5, CAAP1, CACYBP, CAD, CAMK2D, CAPRIN1, CAPZA1, CAPZA2, CAPZB, CBFB, CBLB, CBX3, CBX6, CC2D1A, CCDC102A, CCDC124, CCDC137, CCDC43, CCDC47, CCDC50, CCDC86, CCL5, CCT3, CCT4, CCT5, CCT7, CCT8, CD2, CD2BP2, CD4, CD48, CD70, CD74, CDC123, CDC5L, CDK12, CDK5, CDK5RAP2, CDK7, CDKN2AIP, CEBPZ, CEP170, CEP55, CFL1, CGGBP1, CHAF1A, CHAF1B, CHCHD3, CHD4, CHMP1A, CHMP2A, CIRSR, CISD2, CLIC1, CLINT1, CLK3, CLTC, CMAS, CNP, COPA, COPG2, COQ5, CORO1A, CORO1C, CORO2A, COX6C, CPT1A, CREBBP, CRIP1, CRIPT, CSMD2, CSNK1A1, CSNK1G1, CSNK2B, CTSC, CUL5, CWC25, CXCL10, CYC1, CYP1B1, CYTH1, CYTIP, DARS1, DAXX, DCAF13, DDRGK1, DDX1, DDX10, DDX17, DDX18, DDX23, DDX24, DDX27, DDX39B, DDX3X, DDX41, DDX47, DDX49, DDX5, DDX52, DDX55, DDX56, DDX6, DDX60, DECR1, DEK, DENND3, DGKE, DHX15, DHX16, DHX35, DHX37, DHX9, DIMT1, DIP2A, DIP2B, DIPK2A, DKC1, DLD, DLG3, DLST, DNAAF10, DNAJA1, DNAJA2, DNAJA3, DNAJB11, DNAJB6, DNAJC1, DNAJC11, DNAJC19, DNAJC7, DNAJC9, DNTTIP1, DOCK10, DOCK11, DOCK2, DOCK8, DOCK9, DOK1, DOK2, DPM1, DPY19L1, DRG1, DST, DTNB, DTX3L, DYRK1A, EBNA1BP2, EDC3, EEA1, EEF1D, EEF2, EEFSEC, EFHD2, EFTUD2, EGLN1, EHD1, EHD4, EIF1AX, EIF1AY, EIF2AK2, EIF2B2, EIF2B3, EIF2B4, EIF2B5, EIF2D, EIF2S1, EIF2S2, EIF3D, EIF4A3, EIF4B, EIF4G1, EIF5, EIF5B, EIF6, ELOA, ELOB, ELOC, ELOVL5, EMD, EMG1, ENO1, EP300, EPB41, EPRS1, EPS15, EPS15L1, ERCC2, ERCC3, ERCC4, ERCC5, ERCC6, ERH, ERI1, ESF1, ESYT2, EWSR1, EXOC1, EXOC2, EXOC3, EXOC4, EXOC5, EXOC7, EZR, FAM111A, FAM162A, FAM204A, FAM32A, FAM76B, FARSA, FAU, FBL, FCF1, FEN1, FERMT2, FGF2, FKBP11, FKBP8, FLII, FLNA, FLOT1, FLOT2, FMNL1, FMR1, FSAF1, FTSJ3, FXR1, FXR2, G3BP2, GAB2, GALNT3, GAPDH, GAR1, GBP5, GCDH, GCH1, GCN1, GIMAP8, GLG1, GLYR1, GMFG, GMIP, GNAI2, GNAS, GNB1, GNB2, GNG5, GNL2, GNL3, GNL3L, GOLGA2, GPATCH8, GPD2, GPR15, GPX4, GRB2, GRK3, GRK5, GRWD1, GSTK1, GTF2B, GTF2E1, GTF2E2, GTF2H1, GTF2H3, GTF2H4, GTF2H5, GTF3C1, GTPBP1, GTPBP4, GZMA, GZMB, GZMH, H1-1, H1-10, H1-2, H1-3, H1-4, H1-5, H2AX, H2BC14, H2BC26, H2BC5, H3C1, H4C1, HACD3, HADHA, HADHB, HBS1L, HELLS, HIGD1A, HIP1R, HLA-A, HLA-C, HLA-DRA, HLA-DRB1, HMGA1, HMGB2, HMGN1, HMGN2, HMGN3, HMGN4, HMMR, HNRNPA1, HNRNPA2B1, HNRNPC, HNRNPD, HNRNPF, HNRNPH1, HNRNPK, HNRNPM, HNRNPU, HNRNPUL1, HOXB9, HP1BP3, HPS3, HS2ST1, HSD17B10, HSD17B8, HSDL2, HSP90AA1, HSP90AB1, HSP90B1, HSPA14, HSPA1A, HSPA5, HSPA8, HSPA9, HSPD1, HYPK, IDH2, IFI16, IKBIP, IKZF1, IL4I1, ILF2, ILF3, IMMT, IMP3, IMP4, ING4, INPP4A, INPP5D, INPPL1, IQGAP1, IQGAP2, IRF2, IRF4, ISG20, ITSN2, JAK1, JAK3, JUNB, KARS1, KAT2A, KAT2B, KDM4B, KHDRBS1, KIDINS220, KIF21A, KIF2A, KIF2C, KLF13, KMT2A, KNOP1, KRI1, KTN1, LACTB, LANCL1, LARP1, LBR, LCP1, LEMD3, LETM1, LETMD1, LGALS1, LIG4, LIMA1, LLGL1, LLPH, LMNA, LMNB1, LMO7, LONP1, LPCAT4, LRCH3, LRCH4, LRPPRC, LRRC47, LRRC59, LRRFIP1, LRRFIP2, LSG1, LSM12, LSM4, LSP1, LTV1, LUC7L, LUC7L2, LUC7L3, LYAR, MACF1, MACROH2A1, MAGED2, MAGT1, MAP1A, MAP1S, MAP2K3, MAP2K7, MAP4, MAP4K1, MAP4K4, MAP7D1, MAP7D3, MATR3, MAZ, MCM3, MCM5, MDN1, MECP2, MED1, MED10, MED11, MED14, MED15, MED16, MED17, MED18, MED19, MED22, MED24, MED25, MED26, MED27, MED29, MED30, MED31, MED4, MED6, MED7, MED8, MED9, MEF2D, MEPCE, METAP1, METAP2, METTL17, METTL8, MIB1, MICU1, MICU2, MIDEAS, MINK1, MKI67, MLLT1, MNAT1, MND1, MOGS, MPG, MPHOSPH10, MPRIP, MRE11, MRPL14, MRPL46, MRPS12, MSH2, MSN, MTDH, MTIF3, MTM1, MTMR1, MTMR10, MTMR2, MTREX, MYBBP1A, MYCBP2, MYH10, MYH14, MYH6, MYH9, MYL12A, MYL12B, MYL6, MYL6B, MYO18A, MYO1C, MYO1F, MYO1G, MYO6, MYO9B, NAA15, NACA, NAP1L1, NAP1L4, NAT10, NBN, NCKAP1L, NCLN, NCOA3, NECAP2, NEDD1, NF2, NFKBIL1, NGDN, NHERF1, NHP2, NIFK, NIPSNAP2, NKAP, NKAPD1, NKTR, NMT1, NOC3L, NOC4L, NOL10, NOL12, NOL6, NOLC1, NOM1, NONO, NOP10, NOP14, NOP16, NOP53, NOP56, NOP58, NOP9, NPM1, NR3C1, NRDE2, NSUN2, NSUN5, NUCKS1, NUCLEOLIN, NUDT21, NUFIP2, NUMA1, NUMB, NUSAP1, NVL, OAS2, OGDH, OPA1, OPA3, OSBPL3, OSBPL7, OSBPL8, OTUD6B, PA2G4, PABPC1, PABPC4, PABPN1, PAK1IP1, PAM16, PARP1, PCBP1, PCBP2, PCM1, PCMT1, PDCD6IP, PDIA3, PDIA5, PDRG1, PDS5B, PES1, PFDN2, PFDN6, PFKFB3, PFKP, PFN1, PGAM5, PHF3, PIH1D1, PIK3CD, PINX1, PIP4K2A, PIP4K2B, PIP4K2C, PIP5K1A, PIP5K1C, PKM, PLCG2, PLD1, PLEC, PLEKHA2, PLEKHA5, PLEKHF1, PLEKHF2, PML, PNO1, PNPLA6, POLD1, POLD2, POLR1E, POLR1G, POLR2A, POLR2B, POLR2C, POLR2E, POLR2H, PPFIA1, PPIA, PPIB, PPIG, PPIH, PPP1CA, PPP1CB, PPP1R16B, PPP1R18, PPP1R21, PPP1R9A, PPP1R9B, PPP2R1A, PQBP1, PRC1, PRDX1, PRDX2, PRDX5, PREB, PREX1, PRKACB, PRKAR2A, PRKDC, PRMT5, PRP4K, PRPF18, PRPF19, PRPF31, PRPF38B, PRPF40A, PRPF6, PRPF8, PSD4, PSIP1, PSMC3, PSPC1, PTBP1, PTCD1, PTPN11, PTPN2, PTPRC, PTRH1, PURA, PXK, QPCTL, RAB11FIP1, RAB35, RAC2, RACK1, RAD50, RAE1, RALA, RALB, RALBP1, RAN, RAP2C, RASA1, RASA2, RASAL3, RBBP4, RBFA, RBM14, RBM15, RBM23, RBM25, RBM28, RBM39, RBM42, RCC2, RDH10, RECQL, REEP3, RELL1, REPS1, REPS2, RER1, REXO4, RFC1, RFC3, RFC4, RFX5, RHOG, RIF1, RIOK1, RIOX2, RNASEL, RNF213, RNF7, RNGTT, RNPS1, RO60, ROCK1, RP9, RPA1, RPA3, RPAP2, RPAP3, RPL10A, RPL11, RPL12, RPL13, RPL13A, RPL14, RPL15, RPL17, RPL18, RPL18A, RPL19, RPL21, RPL22, RPL23, RPL23A, RPL24, RPL26, RPL26L1, RPL27, RPL27A, RPL28, RPL29, RPL3, RPL30, RPL31, RPL32, RPL34, RPL35, RPL35A, RPL36A, RPL37A, RPL38, RPL4, RPL5, RPL6, RPL7, RPL7A, RPL7L1, RPL8, RPL9, RPLP1, RPLP2, RPN1, RPN2, RPS10, RPS11, RPS12, RPS13, RPS14, RPS15, RPS15A, RPS16, RPS18, RPS19, RPS19BP1, RPS2, RPS20, RPS21, RPS23, RPS24, RPS25, RPS27, RPS27A, RPS27L, RPS28, RPS29, RPS3, RPS3A, RPS4X, RPS4Y1, RPS5, RPS6, RPS7, RPS8, RPS9, RPUSD4, RRBP1, RRP1, RRP12, RRP15, RRP1B, RRS1, RSBN1, RSBN1L, RSL1D1, RSL24D1, RTCB, RTF2, RTRAF, RTTN, RUNX2, RUVBL1, RUVBL2, S100A10, S1PR4, SAFB, SART1, SBF1, SCAF1, SCCPDH, SCO1, SDAD1, SDF2L1, SEC13, SEC22B, SEC61B, SEC61G, SEC62, SEC63, SENP2, SERBP1, SERF2, SF1, SF3B2, SF3B3, SF3B5, SFPQ, SFXN3, SGF29, SGPL1, SH2D1A, SHC1, SHKBP1, SHOC2, SIGLEC1, SIRT7, SIX1, SKP1, SLC16A1, SLC16A7, SLC25A1, SLC25A11, SLC25A22, SLC25A3, SLC25A4, SLC25A5, SLC25A6, SLC27A2, SLC2A1, SLK, SLTM, SMARCA4, SMARCA5, SMC1A, SMC2, SMC3, SMC4, SMCO4, SMNDC1, SND1, SNIP1, SNRNP200, SNRNP27, SNRNP40, SNRPD1, SNRPD2, SNRPD3, SNRPF, SNRPG, SNTB2, SNU13, SNW1, SNX18, SOCS2, SON, SP110, SPAST, SPOUT1, SPTY2D1, SQOR, SQSTM1, SREK1, SREK1IP1, SRGAP1, SRGAP2, SRP14, SRP54, SRP72, SRP9, SRPRA, SRPRB, SRRM1, SRRM2, SRSF1, SRSF3, SRSF4, SRSF6, SSBP1, SSR3, SSR4, SSRP1, ST7, STAP1, STK10, STT3B, STX11, STX8, STXBP2, STXBP3, SUB1, SUN2, SUPT16H, SUPT20H, SUPT3H, SUPT7L, SURF6, SYNCRIP, TADA1, TADA2B, TADA3, TAF10, TAF4, TAF5L, TAF6L, TAF9, TAF9B, TANC2, TAOK2, TAOK3, TAPBP, TARDBP, TASP1, TBC1D10A, TBC1D10B, TBC1D24, TBL2, TBL3, TCAF2, TCEA1, TCEA2, TCERG1, TCOF1, TCP1, TECR, TFAM, TFB1M, TFRC, THEM6, THOC2, THRAP3, THYN1, TIMM8A, TIMM8B, TJP2, TMA16, TMA7, TMCO1, TMEM120A, TMEM120B, TMOD3, TMPO, TNFRSF8, TNIK, TOE1, TOMM20, TOMM70, TOP1, TPM3, TPM4, TPP1, TRAFD1, TRAM1, TRIM56, TRIO, TRIP12, TRIR, TRPT1, TRRAP, TSLIG3B, TSR1, TTC3, TTF1, TTN, TUBA1C, TUBB, TUBB4B, TUFM, TXLNA, TXLNG, TXN, TYK2, U2AF1, U2AF2, U2SURP, UBA52, UBR5, UBTF, UFL1, UPF1, UPF2, UPF3A, UPF3B, UQCC2, UQCR10, UQCRC2, UQCRH, UQCRQ, URI1, USP16, USP39, USP7, UTP11, UTP18, UTP23, UTP3, UTP4, UTRN, UXS1, VANGL1, VAPA, VAV1, VDAC2, VEZF1, VIM, VKORC1, VTI1B, WASF2, WBP11, WDR1, WDR12, WDR3, WDR48, WDR5, WDR77, WDR89, XPR1, XRCC4, XRCC5, XRCC6, YBX1, YME1L1, YWHAB, YWHAG, YWHAH, YWHAQ, YWHAZ, YY1, ZAP70, ZBTB7A, ZC2HC1A, ZC3H15, ZC3HAV1, ZCCHC17, ZFC3H1, ZFP91, ZFPL1, ZGPAT, ZNF207, ZNF22, ZNF609, ZNF622, ZNF706, ZNF787, ZNF800
